Gene lists read by software from the paper's tables and supplementary files (Rummagene). Names were converted to human gene symbols, whatever the organism studied; row order is not kept.

Genes (5): CTC1 USB1 DKC1 TERT RTEL1
Column: hs9-7-e874-s004.docx-0-Gene

Paper: PMC10121438
